Paper: PMC8115341
Source: Rummagene, which extracts columns of genes from supplementary tables. Genes are given as human symbols even where the study used another organism, and not in the table's order.

Column: 41598_2021_Article_89171.nxml--Name_of_shared_target_proteins
Caption: extended signature proteins for the five virus infections. Considering all degrees of the proteins, **1**  Filtered drug candidates with shared target protein degrees for the five viral infectionsTNPO1TCERG1IKBKB,KPNB1,XPO1MDM2CSNK2A2,STAT1,SUMO4STAT3,UBE2ICDK1,YWHABCASP3CSNK2A1
Genes (5): CASP3, CSNK2A1, MDM2, TCERG1, TNPO1
